Paper: PMC8756493
Gene lists read by software from the paper's tables and supplementary files (Rummagene). Names were converted to human gene symbols, whatever the organism studied; row order is not kept.

Column: mmc2.xlsx-SL2197-GeneticAnalysis-5_2_0803-Unnamed_3
Caption: in any of the affected individuals. Only 49 variants met our strict filtering criteria (**Table S1**)  Table S1. Table of all variants meeting strict filtering criteria
Genes (36): APC, B3GNT4, BDH1, BRD1, C22orf31, CHCHD4, CHRD, CIMAP1D, CTU2, EMC8, GALNT9, GSPT1, HMGXB4, IDH1, LNP1, MLLT3, MPST, NUP153, NUP210, P4HA1, PYGM, RALGAPB, SKIL, SLAMF1, SLC4A7, TENT5A, TEP1, TRIO, TULP3, USF3, USP15, VENTX, WFS1, YEATS2, ZNF354A, ZNF598
